Paper: PMC7527345
Gene lists read by software from the paper's tables and supplementary files (Rummagene). Names were converted to human gene symbols, whatever the organism studied; row order is not kept.

Column: 41598_2020_73116_MOESM2_ESM.xlsx-DMRs_hyper-nearest_gene
Caption: Mb in total and 2,064 G34 subgroup-specific hypo-DMRs (G34-hypo-DMRs; 1 Mb in total) (Figure **S3**)  Supplementary Table S3
Genes (445): ABCG1, ABHD15, ABR, ACTG1, ACTL10, ADGRB2, ADHFE1, ADIRF, ADM, ADM5, AGAP1, AGAP3, AK3, ALOX5, AMZ2, ANKRD34A, ANP32B, ANXA2, ANXA2R, AOPEP, AP3B1, ARB2A, ARHGAP23, ARHGAP5, ARL4D, ATP23, ATP2B4, AUH, BCAT1, BCL11B, BCL2L11, BCL6, BMPR2, BMS1, BOLA3, C11orf58, C1QL1, C1QL2, C3orf70, CACYBP, CARNS1, CBX8, CBY3, CCDC54, CCDC61, CCDC88A, CCND1, CCND2, CCR10, CDC42EP4, CDKL2, CDKN1C, CEBPD, CEP15, CEP192, CHD7, CHST15, CLDN10, CLHC1, CLYBL, COL4A1, COL4A2, COL9A3, COMTD1, CPD, CPT1A, CRLF3, CSRP1, CTNNA2, CTNND2, CXCL12, CXCR4, CYP26B1, CYP2R1, DAB2IP, DCDC2C, DCST1, DHRS3, DMRT2, DMRTA2, DNAL1, DPH7, DUSP4, EBF3, ECEL1, EFNB2, EFS, EGR2, ELFN1, EMX2, ENTPD6, EOGT, EOMES, EPAS1, EPCAM, ERBB3, ERBB4, ESRRG, ESYT2, EVA1C, EVX2, FAM120B, FAM167B, FAM221A, FAM43B, FAM53B, FBLN1, FBXO43, FCGR3A, FEZF2, FLRT2, FOXA1, FOXD1, FOXL2, FSTL4, FZD1, FZD2, FZD5, FZD8, GAL3ST2, GATA3, GATM, GDNF, GHSR, GNAS, GOLGA8B, GPD1L, GPR6, GRIN2A, GRIN2C, GYPC, H1-3, H1-5, H2AC11, H2AC13, H2AC14, H2AC17, H2AC4, H2BC11, H2BC13, H2BC14, H2BC17, H2BC18, H2BC3, H2BC5, H2BC9, H3C1, H3C8, H4C11, H4C13, H4C16, H4C4, H4C6, HACL2, HAND2, HDAC4, HEATR4, HENMT1, HES5, HEY1, HEY2, HMX2, HNRNPF, HOMER3, HOPX, HOXB2, HOXC10, HOXC11, HOXC13, HOXC9, HOXD10, HOXD11, HOXD12, HS3ST3A1, HSPA2, HUNK, ID2, IKZF4, IL17RE, INHBB, INKA2, INSM1, IQSEC1, IRS2, IRX1, IRX5, ISL2, ITGA9, ITPR1, KCNQ5, KCNRG, KCTD1, KHDC1, KIAA1614, KIF5C, KLF4, KLHL14, KRCC1, KY, LBX1, LEF1, LEKR1, LHFPL7, LHX2, LIMD2, LIPG, LMF1, LOXL1, LRRC37A3, LRRC4B, LRRC56, LRRTM1, LY86, LYPD1, LYPD5, LYRM4, LYSMD4, LZTS2, MAB21L3, MACROH2A2, MAFB, MAFF, MAGI2, MAML1, MEF2C, MEX3B, MFSD2B, MKNK1, MLX, MRGBP, MRPS6, MSX1, MTARC1, MYADM, MYD88, MYO18A, N4BP2L1, NAB2, NBPF10, NBPF20, NCKAP5, NCR3LG1, NDUFS6, NECAB3, NEFM, NEUROD1, NIPA1, NKX2-1, NKX2-2, NKX2-3, NKX2-8, NLGN1, NR2E1, NR2F1, NRG2, NRP1, NTN1, NUAK1, NXNL2, NXPH1, NXPH3, OCIAD2, OLIG1, OLIG2, ONECUT1, ONECUT2, OPLAH, OSBPL3, OSBPL9, OSR2, OSTM1, OTP, PAPLN, PAX3, PCDH10, PCDH17, PCDH7, PCDHGA1, PCDHGA2, PCDHGA3, PCDHGA4, PCDHGB1, PCSK2, PHLDB1, PIK3R5, PITX2, PKD2L2, PKDCC, PKNOX2, PLAAT5, PLD6, PMP22, POLE2, POU3F1, PPM1H, PPP1R3G, PRDM13, PRLHR, PROB1, PRR14L, PRR15, PRRT3, PRSS12, PTGR3, PTMA, PTPRM, PTPRN2, RAB11FIP1, RAI1, RAMP1, RASD1, RASSF10, RBP1, RCCD1, RCN1, RFTN1, RFX8, RGMB, RGS20, RGS9BP, RIN2, RIOX1, RNF135, RNF182, RNF220, RPL31, RPRM, RPS24, RREB1, RUFY1, RUNX1T1, RUSC2, SALL3, SATB2, SCUBE1, SCUBE2, SDCCAG8, SEMA6C, SEPTIN4, SERINC5, SESN3, SFMBT2, SHISA6, SHOX2, SHROOM3, SIM1, SIRPA, SIX1, SIX6, SKI, SKOR1, SLC16A14, SLC22A3, SLC2A1, SLC35G2, SLC6A3, SLFN13, SLIT1, SMCO1, SMCO4, SMIM20, SMIM21, SOCS2, SOX17, SOX2, SOX4, SP3, SP5, SP9, SPAG9, SPN, SPOCK2, SPON2, SPTBN1, ST3GAL1, ST3GAL4, STAC2, STARD13, STC2, STK32B, STX16, SWAP70, SZT2, TAFA5, TAMALIN, TBCA, TBX15, TBX2, TBX4, TBX5, TCF7, TFAP2A, TFAP2B, TFAP2C, THAP4, THBD, THBS2, TIAM2, TLNRD1, TM9SF2, TMEM174, TMEM216, TMEM220, TMEM238, TNK2, TNS2, TNS3, TOX2, TPD52, TRAF1, TRIM58, TRIM71, TRIP4, TTC34, TTC6, TUBB2B, UACA, UBXN2A, UHRF2, USF3, USP46, VWA3B, WDR11, WDR5, WDR87, WEE1, WNK2, WT1, XKR6, YDJC, ZIC1, ZIC2, ZIC4, ZIC5, ZMIZ1, ZMYM2, ZMYND8, ZNF184, ZNF251, ZNF395, ZNF438, ZNF462, ZNF536, ZNF568, ZNF608

Column: 41598_2020_73116_MOESM2_ESM.xlsx-DMRs_hypo-nearest_gene
Caption: Mb in total and 2,064 G34 subgroup-specific hypo-DMRs (G34-hypo-DMRs; 1 Mb in total) (Figure **S3**)  Supplementary Table S3
Genes (797): ABCG8, ABLIM2, ACOT11, ACTL8, ACTRT2, ACY3, ADAD2, ADAM33, ADAMTS16, ADAMTS17, ADAMTS2, ADAMTS8, ADARB2, ADGRB1, ADGRD1, ADRA1D, ADRA2C, AGTPBP1, AHCY, AHNAK2, AHRR, AJAP1, AK1, AKR1E2, ALDH1A3, ALDH1L1, ALDH3B2, ALK, ALOX12B, ALOX15B, ALOXE3, ALPI, ALS2CL, ALX4, AMER3, ANGPT4, ANK1, ANKRD36C, ANKRD60, ANKRD62, ANO1, ANO2, ANPEP, ANXA8, AOC3, APOBEC3H, APOBR, APOD, AQP12A, ARC, ARHGEF4, ARID1B, ASB13, ASB6, ASB7, ASCL2, ASGR2, ASIC2, ASPG, ATP9B, ATXN10, B4GALT5, BAK1, BANP, BCAM, BCL11B, BCO1, BLOC1S4, BMS1, BNIP5, BPIFB3, BRD1, BRSK2, BUB3, C11orf21, C14orf132, C16orf78, C16orf95, C1QA, C1QC, C1QL2, C1QTNF6, C1QTNF8, C1orf116, C1orf159, C1orf174, C2CD2, C3orf18, C8orf74, CACNA1B, CACNA1C, CACNA1G, CACNA1H, CACNA1I, CACUL1, CALML3, CALML5, CALML6, CAMK2B, CAMTA1, CAPN8, CARD10, CARD11, CASZ1, CBFA2T3, CBX7, CCDC185, CCDC24, CCDC27, CCDC3, CCDC86, CCNE1, CCR6, CD27, CD300C, CD81, CD82, CD9, CDC16, CDC5L, CDH10, CDH13, CDH22, CDH23, CDH4, CDH5, CDK5RAP1, CDKN1A, CEACAM16, CEBPA, CELF4, CELF5, CELSR1, CEP72, CFAP46, CHD5, CHRNA7, CHST1, CHST15, CIDEA, CIMAP1D, CIMIP2C, CLDN14, CLEC10A, CLEC3A, CLMN, CLXN, CNGB1, COL13A1, COL15A1, COL18A1, COL1A1, COL23A1, COL26A1, COL4A1, COL4A2, COL5A1, COL5A3, COL6A2, COL8A2, CPNE7, CPT1A, CPZ, CRABP2, CREB3L1, CRYBA4, CRYGS, CSF2RB, CSF3R, CSMD1, CSNK2A1, CST7, CTDP1, CTSD, CUEDC2, CUX2, CXCL12, CYP11B1, CYP11B2, CYP2S1, CYP46A1, CYTH4, DACT2, DAO, DCDC2C, DCTN6, DDC, DHCR7, DICER1, DIDO1, DIO3, DLGAP2, DLGAP4, DLK1, DLL1, DLX4, DMBX1, DMRTB1, DNAH10, DNAH17, DNAH2, DNAH9, DNAJB8, DOCK5, DOCK6, DOK2, DPEP1, DRC11, DRD5, DUSP2, DYSF, EDAR, EDN3, EFCAB6, EFNA3, EGFL7, EGR3, EHD4, ELFN1, ENTREP2, ERG, ERICH1, ERMARD, ETS1, ETV3, EYA2, FAAH, FAM178B, FAM194C, FAM3B, FAM53A, FAM89A, FANCC, FASTKD4, FBLN1, FBN3, FBRSL1, FCN1, FFAR1, FGD5, FGF18, FGF3, FGF4, FGF9, FHL2, FLI1, FOXI1, FOXK2, FOXL1, FRG1, FRMD1, FTCD, FXYD3, FZD10, GABRA5, GABRB3, GABRG3, GAL, GALNT14, GALNT17, GALNT9, GATA5, GBX1, GDPD5, GFI1B, GFRA2, GGTLC1, GGTLC2, GJB5, GLI2, GLIS1, GLP1R, GLRX3, GLT1D1, GNAL, GNAS, GOLGA6L4, GPAT4, GPATCH2L, GPR55, GPR78, GRHL1, GRHL3, GRID1, GRIK4, GRIP2, GRM4, GUCY2D, H6PD, HDAC4, HEATR6, HIF3A, HMX1, HNF1A, HNF4A, HRH2, HS3ST2, HS3ST6, HS6ST1, HSBP1, HTRA3, IFI27L2, IFT27, IFT43, IGF2, IGF2BP2, IGFBP1, IGFBP3, IGFL1, IGFN1, IGLL5, IGSF21, IL10RA, IL22RA1, IL2RB, INHBB, INMT, INPP5D, INSIG1, INSRR, IRF4, IRF8, IRS2, IRX1, IRX2, IRX3, IRX4, IRX5, ISOC2, ITGB2, ITPR3, JAG2, JAKMIP1, JAKMIP3, JCAD, JPH2, KAZN, KCNB1, KCNG1, KCNG2, KCNG4, KCNH4, KCNJ4, KCNK17, KCNK9, KCNQ1, KCNQ2, KIF19, KIF25, KIF26A, KLF6, KLHDC7A, KRT1, KRT17, KRT19, KRT2, KRT31, KRT72, KRT73, KRT74, KRT77, KRT78, KRT8, KRT80, KRT83, KRTAP5-11, KRTAP5-5, KRTAP5-6, KSR1, L3MBTL4, LAMA3, LAMC3, LARP6, LBP, LHX9, LIMS2, LINGO1, LMOD1, LOC102724428, LONRF1, LPCAT1, LRCOL1, LRFN2, LRPAP1, LRRC28, LRRC55, LSM3, LSP1, LY6H, LYSMD4, LZTS1, MAB21L4, MAD1L1, MAG, MAL, MARK4, MAST4, MATN1, MB, MBL2, MBP, MCPH1, MDGA1, MED13L, MEGF6, METRNL, MEX3C, MGMT, MICALL2, MKI67, MLN, MMEL1, MMP17, MN1, MORN1, MPPED1, MROH2A, MROH5, MROH7, MRPL36, MRPS14, MSLN, MSX2, MUC12, MUC2, MUC4, MUC5AC, MX2, MYB, MYH13, MYL10, MYL2, MYL3, MYO7B, MYOM2, MYOM3, MYT1L, NAXD, NCR2, NDUFS6, NECTIN1, NECTIN2, NFATC2, NINJ2, NKD2, NKX1-1, NKX2-2, NLRP1, NOS3, NPAS2, NPBWR2, NPC1L1, NPHP4, NPHS1, NPIPB11, NPPC, NPY4R, NR5A1, NSG2, NTF3, NTN1, NTRK1, NTSR1, NUP210, OBP2A, OBP2B, OBSCN, OCA2, ODC1, OGDHL, OLFM1, OSGIN1, OTOG, OTOP1, PABPC4, PADI1, PADI6, PAQR5, PARN, PARVB, PARVG, PAX7, PAX8, PCBD1, PCBD2, PCBP3, PCGF3, PCSK6, PDCD1, PDCL3, PDE2A, PDE6B, PDE6G, PDE9A, PDGFRL, PDIA6, PDZD2, PEAR1, PEBP4, PEX10, PFKP, PHACTR1, PHACTR3, PIK3R5, PIRT, PITPNM3, PITRM1, PIWIL1, PKD1L2, PKP1, PKP3, PLA2G2F, PLA2G4E, PLB1, PLCG2, PLCH2, PLEKHG1, PLEKHG6, PLXNA1, PLXNA4, PNPLA1, POFUT2, POU2F2, POU3F1, POU6F2, PPP1R26, PPP2R2D, PRDM16, PREX1, PRKCQ, PRKCZ, PRLH, PROSER2, PRR18, PRR23E, PRR29, PRR5, PRR5-ARHGAP8, PRRX2, PRSS38, PSCA, PSD4, PSMB7, PSMG3, PTGR1, PTGR3, PTPN1, PTPRM, PTPRN2, PTPRU, PVALB, RAB3IL1, RAB44, RAB6D, RAC2, RAMP1, RAMP3, RAPGEF3, RAPGEF5, RASGRP4, RBBP8NL, RBFOX3, RDH8, REEP6, REG3G, RET, RFPL3, RGPD3, RGS9, RIBC2, RIMBP2, RIPK4, RMDN2, RNF213, RNF223, RNF32, ROR2, RORA, RP1L1, RPH3AL, RPL3, RPL38, RPS6KA2, RPS6KA4, RPTOR, RSPO4, RTL1, RTL6, RTN4R, RUNX3, RXRA, SACK1C, SACK1F, SAG, SALL1, SALL3, SAMD11, SARDH, SCN2B, SCN3B, SCN5A, SCUBE1, SDC1, SDK1, SDK2, SEL1L, SEMA3F, SEPTIN5, SERPINA12, SERPINA3, SERPINA4, SERPINA9, SFSWAP, SGSM1, SH3RF3, SH3TC1, SHANK1, SHANK2, SHH, SHISA6, SHISAL1, SLC12A7, SLC13A2, SLC13A5, SLC15A1, SLC15A4, SLC19A1, SLC22A8, SLC25A33, SLC25A48, SLC2A1, SLC2A10, SLC2A6, SLC35G4, SLC37A1, SLC46A1, SLC5A10, SLC61A1, SLC67A1, SLC6A17, SLC6A18, SLC6A3, SLC6A6, SLC6A9, SLC7A10, SLC7A4, SLC7A9, SLCO4A1, SLIT1, SLIT2, SMARCD3, SMCO4, SMIM23, SMOC2, SMPDL3B, SMTNL2, SNED1, SNTG2, SNX9, SOCS3, SOHLH1, SORCS2, SOX1, SOX7, SP100, SP7, SPACA7, SPATA31E1, SPEG, SPIDR, SRBD1, SSTR5, SSUH2, STK35, STX2, SULF2, SUSD4, SYK, SYN3, SYNJ2, SYT13, SYT7, TAF4, TAFA5, TAS1R2, TBC1D16, TBC1D22A, TBC1D3, TBX1, TBX10, TBXA2R, TCF3, TCL1A, TDRD3, TDRD9, TEKT4, TENM2, TERT, TESC, TEX261, TEX29, TFEB, TGFA, TGFBR3, TGM3, TH, THSD4, THY1, TIE1, TIMM21, TINAGL1, TLE3, TMCO4, TMEM132C, TMEM132D, TMEM17, TMEM235, TMEM250, TMEM255B, TMEM92, TMPRSS2, TMPRSS3, TMPRSS4, TMPRSS6, TNFAIP2, TNFRSF13B, TNFRSF1B, TNNI2, TNNT3, TOP3B, TPCN2, TPM4, TPO, TPRA1, TRABD2B, TRHDE, TRIM14, TRIM24, TRIM29, TRIML1, TRIO, TRPM5, TRPM8, TRPV3, TRPV4, TSNARE1, TSPAN32, TTC22, TTC32, TTC34, TTLL10, TULP1, TVP23A, TWIST2, TYROBP, UBASH3A, UBE2V2, UBE3C, UBR4, ULBP3, ULK1, UMODL1, UNC93A, UPK3A, UPP1, UQCRFS1, USP12, UXS1, VDR, VEGFA, VENTX, VPS13C, VPS8, VWF, WDFY4, WNT3, WNT3A, WNT4, WNT9A, WNT9B, XKR6, XPA, YWHAZ, ZBTB21, ZBTB40, ZNF236, ZNF343, ZNF423, ZNF469, ZNF488, ZNF507, ZNF516, ZNF559, ZNF648, ZNF703, ZNRF4, ZP4
